Gene lists read by software from the paper's tables and supplementary files (Rummagene). Names were converted to human gene symbols, whatever the organism studied; row order is not kept.

Genes (33): DKKL1 MORC1 CRISP2 ACTL8 MAGEA3 NLRP4 SPANXB1 MAGEA10 SAGE1 MAGEB2 MAGEC1 MAGEB6 MAGEB1 MAGEA11 SPANXD SYCP1 FATE1 MAGEA8 DDX53 MAGEA4 BRDT FTHL17 ARMC3 PRSS54 CSAG2 ROPN1 MAGEA1 MAGEA6 TEX15 MAGEA12 CCDC33 CTCFL PLAC1
Column: v2.xml-Table_1-CTA

Paper: PMC12550742
